Paper: PMC11304230
Gene lists read by software from the paper's tables and supplementary files (Rummagene). Names were converted to human gene symbols, whatever the organism studied; row order is not kept.

Column: ADVS-11-2306860-s001.docx-2-Gene
Genes (7): KPNA3, KPNA2, CHD1, SOSTDC1, BTRC, TBP, KPNA1
